Paper: PMC4120742
Source: Rummagene, which extracts columns of genes from supplementary tables. Genes are given as human symbols even where the study used another organism, and not in the table's order.

Column: v1.xml-Table_2-Gene
Genes (10): BIN1, CR1, ABCA7, MS4A6A, CLU, APOE, EPHA1, CD33, CD2AP, PICALM

Column: v1.xml-Table_3-Gene
Genes (34): ART3, CD33, RPA3, TAFA1, CD2AP, SLCO1B1, CYTH3, PXYLP1, BDH1, ERICH5, NAAA, ADAMTS6, PICALM, GRIA4, BIN1, PDLIM5, UCK2, CNTN5, SDAD1, MS4A6A, ARHGEF19, ANK2, ABL1, FAT4, APOE, EPHA1, FRMD4A, ABCA7, OR5AS1, ST6GAL1, CLU, ERBB4, CR1, MOB3B
